Paper: PMC3913765
Gene lists read by software from the paper's tables and supplementary files (Rummagene). Names were converted to human gene symbols, whatever the organism studied; row order is not kept.

Column: pone.0088149.s001.xlsx-Sheet1-Unnamed_1
Caption: of <0.01. Of these transcripts, 341 were significantly up-regulated and 364 were significantly down-regulated (**Table S1**)  List of genes found to be differentially expressed in PPD-stimulated PBMCs isolated 6 weeks post- M. tuberculosis challenge in BCG-vaccinated cynomolgus macaques able to control infection (vaccinated controllers (n = 6)). (XLSX)  Click here for additional data file
Genes (399): ABCB1 ABCF2 ABHD5 ACAP2 ACER3 ACTN4 ADAM32 ADM AGA AGBL2 AMBP AMPD3 ANGPT1 ANK3 ANKHD1 ANKRD22 ANKRD44 APOBEC3A APOL6 AQP3 AREG ARHGAP10 ARHGAP24 ARHGEF10L ARMC8 ARRDC4 ART5 ATF3 ATXN10 AXL B3GNT5 BANK1 BCAT1 BCL2A1 BMP1 BMPR2 BUB1B C1S C2CD4A C3 C5 CALHM6 CAMKMT CAPS2 CBLN2 CCDC146 CCDC81 CCL20 CCL4L1 CCNA1 CD274 CD84 CD93 CD96 CDA CDAN1 CDK14 CENPL CEP44 CFB CHRNA10 CISH CKB CLEC4A CLIC2 CMTM5 CNKSR3 COL4A4 COL4A5 CPNE8 CPXM1 CSF3 CST3 CTTN CUL3 CXCL10 CXCL11 CXCL2 CXCL9 CYP1A1 DCAF6 DCST1 DDX3X DISP1 DKK3 DLK1 DLL4 DNASE1L3 DNMT3L DPY19L1 DPY19L3 DRC11 DST DUSP1 DUSP10 DUSP4 DVL2 DYRK3 DZIP3 E2F7 EDN1 EDN2 EFHC1 EHD3 EMP1 EPHA2 ERBB2 ERLIN2 ERRFI1 ETS2 F3 FANCD2 FARS2 FBXL4 FBXW12 FCMR FCRL2 FFAR2 FGFBP2 FKTN FOS FOXR1 FPR2 FRYL FSD2 FUT8 FXN GABRA5 GADD45A GADD45B GADD45G GALK2 GATA2 GBP1 GBP7 GCKR GCNT1 GDF15 GEM GFPT2 GJB2 GLUL GP9 GPC4 GPR180 GPR21 GPR32 GPR52 GPR84 GPX3 GRK3 GSE1 GTF2I HACD1 HAS1 HBEGF HES4 HGF HUS1 ICAM1 IDO1 IFNG IGDCC3 IGF1R IGFBP7 IGSF22 IKZF1 IL12B IL15RA IL17A IL1A IL1R2 IL2 IL21 IL22 IL23A IL36G IL6 IMMP2L INHBA INVS IQGAP2 ITGA2B ITPR1 JADE1 JAG1 KCNE2 KCNJ1 KCNQ5 KIF13A KIT KLF10 KLF12 KLF4 KLF5 KLHL11 KLHL3 KLHL32 KLK15 LAMP2 LANCL1 LARP4B LHFPL1 LILRB3 LILRB5 LMLN LONRF3 LPCAT2 LRRC1 LRRK1 LTC4S MACROH2A1 MAFB MAFF MAP2K6 MCTP1 MED14 MEF2C MEFV MFAP2 MMAA MMP1 MMP10 MMP23B MOSPD1 MPZL3 MRE11 MSI2 MSS51 MTMR11 MTMR2 N4BP2 NCALD NEDD4L NEK10 NF1 NFATC3 NR4A2 NR4A3 NRP2 NUCKS1 OASL OGFRL1 OLA1 OR1K1 OR4E2 OR4K13 OR5K1 OSBPL10 OSM PDE8B PDZD7 PDZK1 PHGDH PHLDA2 PHLDB2 PIM3 PIP5K1B PKD2 PLK3 PNOC PPEF1 PPP1R12B PRIM2 PRKCB PRKCH PTER PTGES PTGIR PTGR3 PTGS2 PTH1R PTPN13 PTX3 RAB20 RAB32 RAB40AL RAD9B RASL10A RHOB RHOU RHOXF1 RIPK4 RIT1 RNF123 RNF125 RNF150 RNF43 ROR1 RORA RORC RRAD RSF1 RSRC1 RTN3 RUNDC3B RXFP2 S100P SAMD4A SAMD8 SBF2 SCFD2 SDR42E1 SEL1L3 SELE SERPINB10 SERPINE1 SERPING1 SERTAD1 SETBP1 SGK1 SH3D19 SH3KBP1 SIK1 SIRT5 SLC15A2 SLC1A3 SLC2A1 SLC2A13 SLC2A5 SLC39A11 SLC4A10 SLC7A4 SLC9A9 SLCO4A1 SMAD5 SMARCAD1 SMCR8 SNAI1 SOCS1 SOCS2 SOD2 SP140 SPHK1 SSPN STYK1 SUPT3H TAL2 TAMALIN TAS2R5 TBL1XR1 TBL1Y TCL1B TDRD6 TFPI TGFB1I1 THAP6 TIPE3 TLE1 TLR7 TLR9 TMEM45A TNF TNFAIP6 TNFRSF17 TNFRSF4 TP53INP2 TPMT TREM1 TREM2 TREML1 TRIM2 TRIM36 TRIT1 TSGA13 TTC12 TTC21B TUBGCP5 TXLNB TXN TXNIP TYW1 UBD UNC13B UPP1 USP34 USP51 VEGFA VMP1 XKRX ZBED2 ZC3H12B ZDHHC1 ZFYVE9 ZIC2 ZMYM5 ZMYND15 ZMYND8 ZNF175 ZNF19 ZNF208 ZNF26 ZNF382 ZNF407 ZNF507 ZNF512 ZNF546 ZNF608 ZNF691

Column: pone.0088149.s002.xlsx-Sheet1-Unnamed_1
Caption: expressed in comparison to the naïve time-point; 1233 were up-regulated and 1473 were down-regulated (**Table S2**)  List of genes found to be differentially expressed in PPD-stimulated PBMCs isolated 6 weeks post- M. tuberculosis challenge in unvaccinated cynomolgus macaques able to control infection (unvaccinated controllers (n = 3)). (XLSX)  Click here for additional data file
Genes (1527): AANAT AARS1 ABAT ABCA5 ABCB1 ABCB10 ABCC10 ABCC5 ABHD5 ABTB3 ACACA ACAD10 ACAP2 ACER3 ACKR3 ACP4 ACR ACSM1 ACSM2B ACSS1 ACTA2 ACTL6B ACTL7A ACTL7B ACVR1B ACVRL1 ACY3 ADAM21 ADAM29 ADAM32 ADAM9 ADAMTS15 ADAMTS17 ADAMTS6 ADARB1 ADCK1 ADCY10 ADGRB1 ADGRF4 ADHFE1 ADM ADORA3 ADRA1B ADRA2C AGA AGAP1 AGBL2 AGFG1 AGL AGO3 AGO4 AGPS AGXT2 AHCYL2 AHSP AJUBA AKAP3 AKAP9 AKT3 ALPI AMBP AMMECR1 AMN1 AMOT AMPD1 ANAPC1 ANGPT1 ANK3 ANKRD17 ANKRD40 ANKRD44 ANKRD45 AP1M2 AP3B2 APBA1 APC APOA2 APOE APOL6 AQP7 AREG ARHGAP10 ARHGAP15 ARHGAP24 ARHGAP26 ARHGEF16 ARID2 ARL15 ARL4A ARL5B ARMC2 ARMC8 ARMC9 ARRDC3 ARSK ARX ASAP1 ASB1 ASB11 ASB4 ASCC3 ASPA ASPH ASPHD2 ASTN2 ASXL2 ATF3 ATG5 ATG9B ATP11B ATP11C ATP2A2 ATP6V0A4 ATP6V1B1 ATP6V1H ATP8B3 ATP9A ATPAF2 ATRX ATXN1 ATXN10 AXL B3GNT4 B3GNT5 B3GNT7 B3GNT8 B4GALNT2 B4GALNT3 BACE1 BACH2 BANK1 BARHL2 BBS10 BBS9 BCAT1 BCDIN3D BCKDK BCL11B BCL2A1 BCORL1 BDP1 BFAR BIRC3 BIRC6 BLM BLTP3A BMP1 BMPR1B BMPR2 BMS1 BOC BOK BORCS7 BPIFA2 BPIFB2 BRPF3 BRWD1 BTAF1 BUB1B C11orf42 C11orf52 C1QA C1QC C1RL C1S C2CD4A C3 C5 CA14 CA2 CA5B CAB39L CABCOCO1 CACNA1C CACNA1S CACNA2D2 CACNB4 CALCB CALHM6 CAMKMT CAMSAP2 CAPN3 CAPS2 CASD1 CASP2 CATSPERZ CBFA2T3 CBFB CBX7 CCDC146 CCDC3 CCDC42 CCDC83 CCDC88A CCL20 CCR9 CCS CD180 CD200 CD274 CD47 CD84 CD96 CDA CDAN1 CDC37L1 CDC42EP2 CDC50A CDCA3 CDH26 CDHR1 CDHR5 CDK13 CDK14 CDK7 CDO1 CDS1 CDY2B CDYL CENPL CEP19 CEP192 CEP350 CEP41 CEP44 CEP72 CEP83 CETN1 CFAP251 CFAP53 CFAP65 CFB CGB2 CHAT CHFR CHGA CHN2 CHRNA10 CHRNA5 CHRNA6 CHRNB2 CHST13 CHST14 CHST15 CHST8 CHTF8 CIDEB CITED2 CKB CLASP2 CLCF1 CLCN5 CLCNKA CLEC9A CLIC2 CLSTN2 CLYBL CMSS1 CNTNAP3 COL12A1 COL20A1 COL4A4 COL4A5 COL7A1 COMMD2 COMP CORO2B COX10 COX11 COX6A2 CPA5 CPAP CPEB2 CPNE9 CPVL CPXM1 CPZ CRABP1 CRADD CRB1 CREBBP CRIM1 CRLF2 CRP CRTAC1 CRX CRYGS CSAG2 CSF1R CSF3 CST3 CST6 CTDSP2 CTF1 CTIF CTRB2 CTSC CTSW CTXN1 CUL3 CXCL10 CXCL11 CXCL9 CYB561 CYP11B1 CYP21A2 CYP26A1 CYP3A5 CYYR1 DAG1 DBNDD1 DCAF4 DCAF5 DCAF6 DCLRE1A DCST1 DCT DCUN1D4 DDR2 DDX17 DDX28 DECR2 DEFB118 DGKB DHCR24 DHRS9 DHX35 DIAPH2 DIDO1 DIO1 DIO2 DIP2A DIP2B DIRAS2 DISP1 DKKL1 DLG1 DLG5 DLL1 DMGDH DMXL1 DNAH5 DNAJA3 DNAJB8 DNASE1 DNHD1 DNMT3B DNMT3L DOCK10 DOCK6 DOCK9 DPF1 DPP8 DPPA2 DPY19L1 DPY19L3 DRC5 DRD5 DROSHA DSEL DSP DST DSTYK DUSP10 DUSP22 DUSP26 DUSP9 DVL2 DYRK3 DZIP3 EDN2 EEF1A2 EEPD1 EFCAB5 EGFR EGR3 EHBP1 EHD1 EID3 EIF4A1 ELAVL2 ELOA ELP1 EML5 EMX1 ENPEP ENTPD1 EP300 EPB41 EPB41L1 EPB41L4B EPCIP EPHA2 EPHX3 EPS8L1 EPS8L3 ERLIN2 ERMP1 ERP27 ERRFI1 ESPL1 ESPNL ESRRB ESYT2 ETF1 ETV6 EVX1 EXOC2 EXOC5 EZH1 F3 FAF1 FAIM FAM107A FAM187B FAM222B FAN1 FAR1 FAR2 FARS2 FAT2 FATE1 FBLN5 FBXL4 FBXO22 FBXO32 FBXO9 FCAMR FCGR1A FCHSD2 FCN2 FEM1B FERD3L FERRY3 FFAR1 FGD1 FGD6 FGF13 FGF19 FGF2 FGF21 FGF22 FGF4 FGFBP2 FIG4 FKTN FLI1 FMO4 FNDC4 FOLR1 FOS FOXB1 FOXD3 FOXH1 FOXJ1 FOXP1 FOXP4 FOXS1 FRMD7 FRYL FXN FZD2 FZD4 G2E3 G3BP1 G6PC1 GABRA2 GABRE GADD45A GADD45B GADD45G GAL3ST3 GALK2 GALNT10 GALNT17 GALP GANC GAST GATA2 GBA1 GBP1 GCH1 GCHFR GCKR GCLC GCN1 GCNT1 GDF2 GDF5 GEM GFER GFM1 GFPT2 GGT1 GGTLC3 GHSR GIGYF2 GINS3 GIT2 GJB1 GJB4 GJC3 GJD3 GLB1 GLB1L3 GLS GLUL GMCL2 GNRHR GP9 GPATCH8 GPHB5 GPHN GPR101 GPR152 GPR156 GPR157 GPR173 GPR180 GPR34 GPR52 GPR61 GPR68 GPR84 GPRC5D GPSM1 GPX3 GPX6 GRB10 GREB1L GRID2 GRK1 GRK3 GRPEL1 GRPEL2 GSE1 GSTA3 GSTA4 GSTCD GSTM2 GSTO2 GSX2 GTF2I GTF3C2 GTF3C4 GUCA1C H2AC14 H2AJ HAGH HARBI1 HAS3 HASPIN HBE1 HBEGF HCCS HCN3 HEATR3 HECTD1 HECTD2 HERC1 HERC2 HES4 HEXIM2 HGF HIF3A HIPK2 HIVEP2 HNF1B HNRNPH1 HOMEZ HOOK3 HOXA6 HOXB1 HOXB13 HOXB5 HOXC10 HPN HSD17B14 HSF4 HSPA4 HSPB6 HTRA3 HUS1 IARS1 ICA1 ICAM1 ID2 IDO1 IFNG IFNL3 IFRD1 IFT70A IFT74 IGDCC3 IGF2 IGSF22 IGSF9 IHH IKZF1 IL12B IL17A IL17B IL18 IL1R2 IL2 IL21 IL22 IL22RA1 IL23A IL33R IL36A IL36G IL36R ILF2 ILF3 IMMP2L INHA INHBA INHBC INO80 INS INSRR INVS IP6K3 IPO4 IQGAP2 IQSEC1 IQUB ISL1 ISLR ISX ITFG1 ITGA10 ITGA8 ITIH1 ITPR1 JUP KBTBD3 KCNAB1 KCNC1 KCNC2 KCNE2 KCNG3 KCNG4 KCNIP2 KCNJ1 KCNJ11 KCNJ14 KCNK12 KCNK17 KCNK4 KCNQ5 KDM4C KDM4D KIAA0232 KIF13A KIF16B KIF9 KIFAP3 KIT KLF10 KLF12 KLHL23 KLHL24 KLHL3 KLHL31 KLHL32 KLHL34 KLHL42 KLHL8 KLHL9 KLK15 KLK6 KLKB1 KMT2C KMT5B KNDC1 KNTC1 KPNA2 KRABD2 KRT14 KRT33B KRT39 KRT4 KRT84 LAMC2 LANCL1 LAP3 LARGE1 LARP1B LARP4B LARS1 LCN1 LDB2 LEP LGALS4 LHFPL1 LHFPL3 LHX5 LLGL1 LMAN2L LMLN LNPK LOXL3 LPAR3 LPCAT4 LPGAT1 LPO LRIG1 LRP11 LRP4 LRPPRC LRRC2 LRRC32 LRRC49 LRRC73 LRRCC1 LRRK1 LTB4R2 LTBP1 LTC4S LUC7L2 LY6D LY6G6C MAB21L2 MACROH2A1 MAGEA3 MAGEF1 MAK MAML2 MAML3 MANSC1 MAP1A MAP2K6 MAP3K2 MAP3K4 MAP3K5 MAP4K4 MAPK8IP2 MARK3 MATN1 MB21D2 MBD5 MBNL3 MBTPS2 MCOLN3 MCTP2 MDFI MECR MED13L MED14 MED26 MEF2C MEOX1 MESP1 METTL3 MFSD6L MGAM MICAL2 MICU3 MLH3 MLN MLYCD MMP2 MMP23B MND1 MOCS3 MOGS MOS MOSPD1 MOSPD2 MPIG6B MPP2 MPZL1 MPZL3 MRAP MRAP2 MRE11 MRGPRX1 MROH8 MRPL17 MRPS28 MRPS6 MRTFB MSS51 MT3 MTAP MTBP MTMR2 MTMR9 MTOR MTRF1 MTX2 MUC13 MUC2 MXD1 MYBPC1 MYBPH MYCBP2 MYCN MYH11 MYLIP N4BP2 NAALADL1 NAF1 NAPSA NAV2 NBEA NCALD NCEH1 NCOA3 NCOA6 NCOA7 NDST1 NEB NECTIN1 NEDD4 NEDD4L NEK1 NEK10 NET1 NETO2 NF1 NFATC3 NFIA NFIC NFKBIB NFS1 NGFR NHLRC1 NICN1 NID1 NIF3L1 NKAPL NKX3-2 NMD3 NNT NOAZFP NOD1 NOL10 NOL3 NOS1 NOS2 NOSTRIN NOTUM NOX5 NOXO1 NPBWR1 NPFF NR1D1 NR4A1 NR4A2 NR4A3 NR6A1 NRG1 NSD1 NT5C1A NT5C2 NUAK1 NUCKS1 NUDT13 NUDT6 NUF2 NUP107 NUP133 NUP210 NUP50 NXF3 OASL OCEL1 OCLN ODC1 ODF2 OGG1 OIP5 OLA1 OMD OMP ONECUT2 OPA1 OPN1LW OR10A6 OR10G7 OR10P1 OR1K1 OR2J3 OR4E2 OR52M1 OR52W1 OR6M1 OR6X1 OSBPL10 OTOR OXER1 OXT P2RY11 P2RY14 P2RY4 PACRG PACSIN1 PADI1 PADI4 PADI6 PAFAH1B1 PAG1 PAIP1 PAK1IP1 PAK3 PANK1 PARP1 PARS2 PATZ1 PAX6 PAX8 PCCA PCDHB1 PCDHB14 PCDHB3 PCED1A PCF11 PCK1 PCNX2 PDE3B PDE8B PDGFC PDGFD PDHX PDS5B PDXK PDZK1 PDZRN3 PELI3 PEX11B PFKFB1 PFN4 PGBD1 PGRMC1 PGRMC2 PHACTR2 PHACTR4 PHF14 PHF20 PHF6 PHGDH PHLDA2 PHLDB2 PHLPP1 PI3 PIANP PIM3 PIP5K1B PITPNM3 PKD2 PLA2G4B PLAAT5 PLAC9 PLAG1 PLAT PLCB1 PLCB3 PLCG2 PLCL2 PLEKHN1 PLK2 PLK3 PLOD1 PLPP6 PLXNC1 PMS1 PNMA5 POFUT3 POGLUT1 POLE POLQ POLR1C POLR2K POLR3A POLR3B POU2F3 POU5F1 PPEF1 PPFIBP2 PPIL1 PPM1L PPP1R12B PPP1R1B PPP1R3D PPP3CA PPP4R2 PPWD1 PPY PQBP1 PRDM2 PREPL PRICKLE2 PRIM2 PRKCB PRKCH PRKDC PRKG2 PRL PRLH PRMT6 PRSS27 PSAT1 PSD PSORS1C2 PSPN PTER PTGDS PTGES PTGS2 PTH2 PTPDC1 PTPN13 PTPN22 PTTG1 PTX3 PUM2 PUS10 PUS7L PYROXD2 RAB20 RAB32 RAB8B RAD51B RAD54B RAD9B RAI1 RALGAPA1 RALGPS2 RAMP3 RANBP6 RAPGEF1 RAPGEF2 RAPGEF4 RARG RARRES2 RASA1 RASL11A RASL12 RASSF4 RASSF9 RB1 RB1CC1 RBM18 RBM34 RBMX2 RBP3 RC3H2 REEP3 REG1B RFXAP RGCC RGL1 RGMA RHBDL3 RHBG RHOB RHOU RHOXF1 RIPK4 RIT1 RMDN1 RMND5A RNASEK RNF112 RNF123 RNF125 RNF126 RNF19A RNF43 ROR1 RORA RPH3AL RPL10L RPL3L RPS6KA5 RPSA RRAD RRAGC RREB1 RSF1 RSPH14 RSRC1 RTN4RL1 RUNDC3B RUNX1 RXFP2 RXRG S100P S1PR2 SACS SAMD4A SAR1B SARDH SBF2 SCAMP1 SCAPER SCARB2 SCFD2 SCN8A SCRN3 SCT SCTR SDC1 SDC3 SDC4 SDHAF4 SDR42E1 SDS SEC14L3 SEC22C SECISBP2 SEH1L SEL1L3 SELP SENP8 SEPTIN5 SEPTIN6 SEPTIN8 SERINC2 SERPINA4 SERPINA7 SERPINB7 SERTAD1 SERTAD3 SETBP1 SETX SFTPC SGK1 SH3D19 SH3KBP1 SH3TC2 SHH SHMT1 SIDT1 SIGLEC1 SIGLEC15 SIK1 SLC14A2 SLC16A2 SLC17A6 SLC18A2 SLC18B1 SLC1A3 SLC22A8 SLC23A1 SLC25A12 SLC28A3 SLC29A3 SLC2A1 SLC2A11 SLC2A13 SLC2A4 SLC30A3 SLC30A8 SLC34A2 SLC38A11 SLC38A9 SLC39A10 SLC39A11 SLC39A12 SLC39A2 SLC39A4 SLC45A2 SLC45A3 SLC4A3 SLC4A9 SLC52A3 SLC5A11 SLC6A11 SLC6A13 SLC6A2 SLC6A4 SLC6A7 SLC7A4 SLC7A9 SLC9A8 SLC9A9 SLC9C1 SLCO4A1 SLIT1 SLITRK3 SLTM SLU7 SMAD5 SMAD9 SMARCAD1 SMARCD3 SMC5 SMCR8 SMIM43 SMUG1 SMYD3 SNAI1 SNCB SND1 SNPH SNTB1 SNX10 SNX12 SOCS1 SOCS3 SOCS5 SOCS7 SOD3 SOX10 SOX11 SOX13 SOX14 SOX5 SP140 SP2 SP6 SPACA1 SPAG4 SPEF1 SPHK1 SPIC SPICE1 SPIN4 SPINK1 SPINK2 SPINK5 SPINK7 SPRY4 SPTBN2 SRCAP SRD5A1 SRD5A3 SRMS SSBP2 SSPN SSTR5 ST6GALNAC5 ST7 ST7L STAC STARD13 STARD6 STAT2 STIL STIM2 STK10 STK31 STK38 STXBP4 STYK1 SUFU SULF2 SUOX SUPT3H SVIL SVOPL SWAP70 SYBU SYCP2 SYCP3 SYNE1 SYNE2 TAAR6 TAF4 TAF9 TAL2 TAMALIN TAMM41 TAOK3 TAS1R1 TAS1R2 TAS2R1 TAS2R3 TBCEL TBL1XR1 TBL1Y TBL3 TCF20 TDO2 TDRD6 TEKT4 TERB1 TET1 TEX47 TFAP2A TFAP2D TFB1M TFF3 TGFB1I1 TGFBR1 TGFBRAP1 TGIF2LX TGM2 TH THAP5 THAP6 THAP8 TICAM2 TIGD7 TIMP1 TINAGL1 TIPE3 TLCD3B TLE4 TLR6 TLR7 TLR9 TM6SF2 TMCC1 TMED6 TMEM135 TMEM145 TMEM164 TMEM18 TMEM191C TMEM204 TMEM39A TMEM45A TMEM63C TMEM67 TMEM74B TMEM79 TMEM88 TMLHE TMOD4 TMPRSS13 TMPRSS4 TMPRSS6 TMTC2 TNF TNFAIP3 TNFAIP6 TNFRSF17 TNNI3 TOX TPPP2 TPSB2 TRAF3IP3 TRAK2 TRAPPC10 TRAPPC12 TREH TREM1 TREM2 TRIM27 TRIM37 TRIM46 TRIM6 TRIM63 TRIML1 TRIO TRMT2B TRPC5 TRPC6 TRPM5 TRRAP TSEN2 TSGA10 TSGA10IP TSGA13 TSHZ2 TSKU TSPAN1 TSPAN10 TTC23 TTC27 TTC8 TTF2 TTLL11 TUBA1A TUBA8 TUBGCP5 TUFT1 TULP1 TWIST2 TXLNB TXNIP TYW1 UBASH3B UBE2Q1 UBE2S UBE2T UBE2V1 UBE3C UBE4B UBXN10 UBXN11 UCN3 UFSP2 UGT3A1 ULK2 UNC13B UNC45B UNC79 UPP1 UQCR10 UQCRB USF1 USF2 USP13 USP15 USP2 USP30 USP34 USP45 USP46 UST UTS2R VAV2 VAV3 VCAN VCPIP1 VEZF1 VGLL1 VILL VPS13B VPS39 VPS41 VPS4B VPS8 VSIG1 VSIG2 VTN VWA5B1 VWA8 VWCE VXN WAPL WDCP WDFY3 WDR20 WDR35 WDR4 WDR41 WDR7 WDR70 WDR93 WFIKKN1 WFIKKN2 WIPF1 WNK3 WNT10B WNT11 WNT3 WNT5A WWC1 XAGE1B XIRP1 XKR4 XKRX XPO4 XPO7 YEATS2 ZBTB40 ZC3H13 ZC3H6 ZC3HAV1 ZCCHC14 ZDHHC1 ZDHHC15 ZFP14 ZFP64 ZFP69 ZFYVE16 ZHX3 ZKSCAN2 ZMAT1 ZMYM4 ZMYM5 ZMYND8 ZNF132 ZNF135 ZNF146 ZNF16 ZNF160 ZNF169 ZNF175 ZNF180 ZNF182 ZNF208 ZNF221 ZNF226 ZNF248 ZNF26 ZNF268 ZNF280D ZNF287 ZNF296 ZNF318 ZNF343 ZNF346 ZNF347 ZNF382 ZNF41 ZNF415 ZNF454 ZNF470 ZNF48 ZNF503 ZNF507 ZNF512 ZNF518A ZNF526 ZNF532 ZNF540 ZNF541 ZNF544 ZNF546 ZNF572 ZNF585A ZNF599 ZNF608 ZNF619 ZNF638 ZNF646 ZNF70 ZNF703 ZNF708 ZNF770 ZNF780A ZNF804B ZNF827 ZNF875 ZNHIT3 ZSCAN2 ZSCAN25 ZSCAN9 ZSWIM2

Column: pone.0088149.s003.xlsx-Sheet1-Unnamed_1
Caption: Of these transcripts, 963 were up-regulated and 995 were down-regulated from the naïve time-points (**Table S3**)  List of genes found to be differentially expressed in PPD-stimulated PBMCs isolated 6 weeks post- M. tuberculosis challenge in unvaccinated cynomolgus macaques unable to control infection (unvaccinated progressors (n = 3)). (XLSX)  Click here for additional data file
Genes (1381): A2M AAMP AARS1 ABAT ABCA5 ABCC2 ABCC3 ABCF2 ABHD5 ABLIM1 ABLIM3 ABTB3 ACACA ACER3 ACOT4 ACOT7 ACRBP ACSBG2 ACSS1 ACVR1C ADAM32 ADAM8 ADCK1 ADD3 ADGRB3 ADGRG1 ADGRG3 ADGRL1 ADH1B ADHFE1 ADM ADORA2B ADORA3 AFG1L AFG2A AGL AGO1 AGO4 AGPS AGXT2 AHCYL2 AHSP AIF1 AIG1 AJUBA AKAP19 AKAP9 AKNA AKT3 ALAS2 ALDH1A1 ALDH1A2 ALDH3A1 ALDH3B1 ALDH5A1 ALK ALKBH8 ALMS1 ALOX12 ALS2CL AMBP AMMECR1 AMPD3 ANAPC1 ANAPC4 ANGPT1 ANK1 ANK2 ANK3 ANKRD22 ANKRD44 ANXA5 AOAH AP4E1 APBA1 APBB3 APOBEC3A APOBEC3C APOBEC3F APOBR APOL6 AQP3 ARB2A AREG ARHGAP15 ARHGAP20 ARHGAP22 ARHGAP26 ARHGAP45 ARHGAP6 ARHGEF10L ARHGEF7 ARID1B ARL15 ARL4C ARMC2 ARMC8 ARRDC4 ARSD ART1 ART5 AS3MT ASAH1 ASB2 ASCC3 ASL ASXL2 ATF3 ATG9B ATM ATN1 ATP11A ATP1B1 ATP2B4 ATP2C1 ATP6V0A2 ATP6V0A4 ATP6V0D2 ATP6V1B2 ATRIP ATRX ATXN1 AUTS2 B3GNT4 B3GNT5 B3GNT8 BABAM2 BACH2 BAG3 BAIAP2L1 BAMBI BBS9 BCAT1 BCL11B BCL2A1 BCL2L1 BCL2L14 BGN BHLHE40 BMP1 BMP6 BMPR1B BPIFB2 BRPF3 BRWD1 BTNL8 BTRC BUB1B C11orf42 C11orf87 C1QA C1QC C1QL2 C1QL3 C1S C2CD2 C2CD4A C3 C3AR1 CA2 CA7 CAAP1 CACNA2D2 CALHM6 CAMK1 CAMK4 CAMKMT CAMSAP2 CAPNS2 CARD11 CARD14 CARS1 CASD1 CASP1 CATIP CATSPER2 CAVIN2 CBLN2 CBR4 CBX7 CCDC136 CCDC14 CCDC146 CCDC78 CCDC91 CCDC9B CCL18 CCL19 CCL20 CCL23 CCL24 CCL3 CCL4L1 CCN2 CCNF CCR9 CCT5 CD14 CD1C CD200 CD274 CD80 CD84 CD8B2 CD93 CD96 CDA CDAN1 CDC42EP2 CDH1 CDH17 CDH23 CDH26 CDK14 CDK6 CDKAL1 CDKL3 CDKN2B CEBPE CENPL CEP104 CEP19 CEP350 CEP41 CEP44 CERS6 CFB CHD3 CHIC1 CHID1 CHN2 CHRDL1 CHRDL2 CHRNA10 CHRNB2 CISH CITED4 CKB CLCF1 CLCN5 CLEC11A CLEC18A CLEC1B CLEC4A CLEC9A CLMN CLYBL CMSS1 CMTM5 CNKSR3 CNRIP1 COA8 COL20A1 COL4A4 COL5A2 COLEC12 COMTD1 CORO1C COX10 COX11 CPA6 CPEB2 CPNE9 CPQ CPVL CPXM1 CRADD CRB1 CREG1 CRIM1 CRMP1 CRTAC1 CSE1L CSF1 CSF2 CSF2RB CSF3 CSF3R CSRP2 CST2 CST3 CTNNA1 CTNNAL1 CTPS2 CTSC CTSD CTTN CUBN CUL3 CUX1 CXCL10 CXCL14 CXCL2 CXCL8 CXCR6 CYB561 CYFIP1 CYFIP2 CYSLTR1 DAB2 DAPK1 DBT DCAF16 DCAF6 DCHS1 DCN DCSTAMP DDX17 DEFB118 DENND1A DENND1B DGKB DHRS9 DHX57 DHX58 DIAPH2 DIDO1 DIP2B DIS3L DISP1 DLG5 DLGAP2 DLK1 DLL1 DLX4 DNAAF11 DNAJC7 DNAL1 DNHD1 DNM1L DOCK3 DOCK5 DOCK9 DOK6 DPF1 DPH3 DPH6 DRAM1 DROSHA DTNB DUSP1 DUSP10 DUSP22 DUSP26 DUSP6 DVL2 DYRK2 DYRK3 DYSF EAF1 ECEL1 ECM1 EDC3 EDN1 EDN2 EEPD1 EFCAB5 EFHD2 EGFL7 EHBP1 EHD1 EHD3 EHD4 EIF4A1 ELMO1 ELP6 EML5 EMP1 ENG ENOX2 ENTPD1 EPB41L1 EPHA2 EPHB3 EPN2 EPS8L1 ERBB2 EREG ERO1A ERRFI1 ESM1 ETFBKMT ETS2 ETV3 ETV5 EXO5 EXOC2 EXOC5 EXOC6 EZH1 F11R F12 F13A1 F2R F3 F8A1 FAF1 FAH FAM222B FAM78A FAP FARS2 FBLN5 FBXL14 FBXL4 FBXO22 FBXO32 FCAR FCGR1A FCGR2A FCGR3A FCGR3B FCN1 FERD3L FEZ1 FFAR1 FFAR2 FFAR3 FGD3 FGF13 FGF22 FGFR3 FGR FHIT FIBP FILIP1L FKTN FLI1 FLNB FMO4 FN1 FOLR1 FOS FOXA1 FOXC2 FOXP1 FPR2 FRAS1 FRMD3 FRMD7 FRYL FSCN1 FSIP1 FTH1 FUT8 FXN FYCO1 FYN FZD6 FZR1 GADD45A GADD45B GADD45G GALK2 GALP GALT GARNL3 GATA2 GBP1 GBP6 GBX2 GCH1 GCNT3 GDF15 GDI1 GEM GFI1B GFM2 GFPT2 GJA1 GJB2 GLA GLDC GLUL GMDS GNB1L GNG10 GNG11 GNG8 GNRHR GOLGA3 GP9 GPATCH8 GPC1 GPC4 GPHN GPR141 GPR15 GPR174 GPR18 GPR180 GPR19 GPR21 GPR34 GPR35 GPR52 GPR84 GPRC5A GPRC5B GPRC5D GPRIN2 GPRIN3 GPX3 GRAP GRHL1 GRK6 GRPEL1 GRSF1 GSDMA GSDME GTF2I GUCY1A1 HACD1 HAS1 HBA2 HBB HBE1 HBEGF HBM HBQ1 HCCS HERC1 HES1 HES4 HEXIM2 HGF HIVEP2 HK2 HK3 HLCS HLF HMBOX1 HMOX1 HNRNPH1 HOMER2 HOXA9 HPN HS3ST1 HS3ST3B1 HSD11B1 HSD17B14 HSPB2 HSPB6 HUS1 IARS1 ICAM1 IDO1 IDO2 IER3 IFI44L IFIT2 IFNA13 IFNA14 IFNB1 IFRD1 IFT74 IGDCC3 IGF1R IGF2BP3 IGFBP7 IKZF1 IKZF3 IL12B IL16 IL17RC IL18 IL1A IL1RAP IL1RN IL23A IL36G IL6 ILDR1 IMMP2L IMPG2 INHA INHBA INO80D INPP4B INSL5 INSRR IQGAP2 IRAK1BP1 IRAK3 ISLR ITGA1 ITGA11 ITGA2 ITGA2B ITGAV ITGB3 ITGB5 ITGB8 ITIH1 JADE1 JADE2 JAML JUNB JUP KAT6B KBTBD3 KCNA2 KCNC2 KCNE2 KCNJ1 KCNK7 KCNMA1 KCNQ5 KCTD14 KDM4C KDM5A KHK KIAA0232 KIF16B KIF2C KIF5C KIT KLF10 KLF12 KLF4 KLF5 KLHL23 KLHL27 KLHL3 KLHL32 KLHL8 KLK15 KMT2C KMT5B KRT83 LACC1 LAMP2 LAP3 LARGE1 LARP1B LARS1 LCLAT1 LEF1 LEP LGALS3 LGALS4 LGALSL LGR4 LILRA1 LILRA5 LILRB3 LILRB5 LIMK1 LIN54 LIN9 LIPH LMLN LMNA LMO2 LPCAT2 LPO LRIG1 LRP5 LRPPRC LRRC1 LRRC20 LRRC70 LRRC73 LRRK1 LST1 LTBP1 LTBR LTC4S LYNX1 LYZ MAD2L1 MADD MAFB MAFF MAG MAGED4B MAGEF1 MAML2 MAN1A2 MAN1C1 MAP1B MAP2K3 MAP2K5 MAP3K20 MAP3K4 MAP3K5 MAP3K7 MAP3K8 MAP3K9 MAPK1IP1L MAPKAP1 MARK3 MBD5 MBTD1 MCC MCCC2 MCTP1 MDM2 ME3 MED1 MED12L MED13L MED14 MEFV METTL15 METTL2B METTL6 MFSD2A MGMT MGST1 MIA2 MICU2 MINDY1 MKLN1 MLH3 MLST8 MMP1 MMP10 MMP23B MNS1 MNT MOSPD1 MPIG6B MPP7 MRE11 MROH8 MRPS6 MS4A8 MSC MSR1 MSS51 MT1E MT2A MT4 MTBP MTCH2 MTHFD2L MTMR10 MTMR12 MTMR9 MTOR MTRF1 MUC13 MXD1 MYCBP2 MYCT1 MYH11 MYH4 MYLIP MYLK MYO7A MYOG N4BP2 NACC2 NAV2 NBEA NBN NCALD NCEH1 NCKAP1 NCOA2 NCOA3 NCOA6 NDRG1 NEDD4 NEDD4L NEK1 NEK10 NEU1 NEXN NF2 NFATC3 NFE2 NFKB2 NFKBIA NFKBIZ NID1 NLRP3 NMT1 NOC3L NOCT NOL10 NOS2 NOX5 NPC2 NPFF NPR1 NR2C2 NR2F1 NR3C2 NR4A2 NRBF2 NRG1 NRP2 NSD1 NT5M NUAK1 NUCKS1 NUDT13 NUMBL NUP107 NUP43 OASL ODAD3 ODC1 OGDH OGDHL OGFRL1 OLA1 OLFM1 OMA1 ONECUT2 OPHN1 OPRM1 OR2AG2 OR2H2 OR4E2 OR4K13 OR7D4 OSBPL10 OSCAR OSGEPL1 OSR2 OTOA OTUD7B OVGP1 OXTR P2RX4 P2RX6 P2RY11 P4HA1 P4HA2 PADI4 PAFAH1B1 PAG1 PAK1IP1 PAK3 PANK1 PANX1 PAQR9 PATZ1 PAX5 PBK PCCA PCDHA5 PCDHA7 PCDHB7 PCF11 PCNX2 PCYT1B PDCD4 PDE3B PDE6H PDE7B PDE8B PDLIM1 PDLIM7 PDS5B PDSS1 PDSS2 PDXK PDZD7 PDZK1 PDZRN3 PEA15 PF4 PF4V1 PFKFB3 PFN1 PGAM1 PGAP6 PGRMC1 PHACTR2 PHF20L1 PHGDH PHLDA2 PHLDB2 PHLDB3 PHLPP1 PI3 PIK3CB PIK3CD PIM1 PIM3 PITPNC1 PKIG PLA1A PLA2G7 PLAC8 PLAU PLBD2 PLCB3 PLCL1 PLEK PLEKHA7 PLK2 PLK3 PLOD1 PLXDC2 PLXNC1 PMFBP1 PMS1 PNKD PNP POFUT3 POFUT4 POGLUT1 POLR3B PON3 PPARA PPBP PPEF1 PPFIBP2 PPIC PPIL1 PPM1J PPM1L PPP1R12B PPP3CA PPP4C PPWD1 PRAMEF6 PRDM10 PRDM15 PRELID2 PRIM2 PRKAR2B PRKCH PRKCQ PRKCSH PRKG2 PRKX PRPF8 PRRG1 PRRG4 PSAT1 PSENEN PSMD9 PTAFR PTCRA PTER PTGER2 PTGES PTGIR PTGR2 PTGR3 PTGS1 PTGS2 PTPDC1 PTPN13 PTPN22 PTX3 PUS10 PYGL RAB11FIP2 RAB13 RAB20 RAB27B RAB32 RAB3GAP2 RAB40AL RAB6B RABGAP1L RAD50 RAD51C RAD54B RAD9B RAI1 RALB RALGAPA1 RALGPS2 RANBP6 RAPGEF6 RASD1 RASGRP4 RASL10A RASSF5 RBFOX2 RBL1 RBL2 RBM3 RBM33 RBM4 RBMS3 RBP1 RCAN1 RCBTB2 RDX RECQL4 RENBP REPS1 RERE RFX7 RGS18 RGS6 RHAG RHBDF2 RHOB RHOU RIN2 RIPK2 RIT1 RNASE1 RNASE4 RNASEK RNF111 RNF123 RNF125 RNF19B RORA RPA3 RPH3AL RPTOR RSF1 RSRC1 RTN2 RTTN RUSC2 S100A4 S100A6 S100A8 S100P SAA1 SALL2 SAMD4A SAMSN1 SASH1 SAT1 SATB1 SBF2 SCAPER SCFD2 SCGN SCN1B SCT SDC2 SDCBP SDHAF4 SDR42E1 SDS SEC16B SELP SEMA4C SEPTIN5 SERPINA1 SERPINB1 SERPINB10 SERPINB2 SERPINE1 SERPINE2 SERTAD1 SETBP1 SFMBT1 SFRP1 SFXN1 SGK1 SH3D19 SH3GL2 SH3KBP1 SH3TC2 SIGLEC11 SIGLEC6 SIK1 SIRPG SLC11A1 SLC15A3 SLC16A2 SLC22A23 SLC24A5 SLC25A12 SLC26A9 SLC2A1 SLC2A11 SLC2A3 SLC2A5 SLC2A6 SLC31A2 SLC37A4 SLC39A11 SLC39A12 SLC39A4 SLC43A3 SLC46A3 SLC4A4 SLC4A9 SLC5A11 SLC6A2 SLC6A4 SLC7A9 SLC9A8 SLC9A9 SLCO4A1 SMAD2 SMAD3 SMAD9 SMARCAD1 SMC1A SMCR8 SMIM43 SMYD3 SNAI1 SND1 SNX10 SNX12 SNX9 SOCS3 SOCS5 SOD2 SORD SORL1 SOX17 SOX6 SPAG6 SPATA6 SPHK1 SPICE1 SPMIP10 SPON1 SPP1 SPRY4 SQOR SRC SRCAP SRD5A3 SRMS SSBP2 SSC4D ST3GAL6 ST6GALNAC5 ST7L ST8SIA1 STAC3 STARD13 STAT1 STAT2 STBD1 STIL STIM1 STIM2 STK10 STK38 STOM STON2 STS STX11 STXBP4 STYK1 SUCLG2 SUFU SUOX SUPT3H SVOPL SYCE1 SYNE1 SYNGR4 SYNPO2L SYNRG SYTL2 TAB2 TAF1 TAGLN3 TAL2 TAMALIN TANC1 TANK TAS2R5 TASP1 TBC1D10C TBC1D31 TBC1D5 TBC1D9 TBL1XR1 TBL1Y TBXAS1 TCAP TCF20 TCIRG1 TCP11 TDRD6 TECTA TEDC2 TERB1 TET1 TEX14 TEX2 TFPI TFRC TGFB1I1 TGM2 TH THAP2 THBD THBS1 TIGD7 TIMP1 TIPE3 TLCD2 TLN2 TLR2 TLR3 TLR4 TLR5 TLR8 TMCC1 TMCC3 TMEM135 TMEM18 TMEM191C TMEM204 TMEM39A TMEM63C TMEM79 TMEM88 TMOD4 TMPO TMPRSS13 TMPRSS3 TMT1B TMTC2 TNF TNFAIP3 TNFAIP6 TNFRSF12A TNFRSF17 TNFRSF18 TNFRSF21 TNFRSF4 TNFSF15 TNIK TNIP1 TNIP3 TNS1 TOM1L1 TOX TP53INP2 TPBG TPH1 TPK1 TPM1 TPMT TRAF1 TRAF3IP3 TRAF5 TRAPPC10 TRAPPC12 TREH TREM1 TREM2 TREML1 TRIB1 TRIM27 TRIM36 TRIM37 TRIM47 TRIM58 TRIM63 TRIT1 TRMT2B TRMU TRO TRRAP TSC1 TSGA10 TSGA13 TSHZ1 TSHZ2 TSPO2 TST TTBK2 TTC12 TTC21B TTC23 TTLL11 TUBB1 TUBB4B TUBGCP5 TUSC3 TXLNB TXN TXNIP TYW1 UAP1L1 UBA7 UFSP2 UPP1 USP49 UTP14C UTP20 VAPB VASH2 VEGFA VGLL2 VNN1 VPS13B VPS13D VSIG1 VWA5A VWA5B1 VWF WDFY3 WDR33 WDR4 WDR41 WDR7 WFS1 WNK3 WRN WTAP XKRX XPO4 XPO7 ZBED2 ZBTB37 ZBTB40 ZC3H12A ZC3H12B ZC3H13 ZC3H14 ZC3H6 ZCCHC14 ZDHHC1 ZDHHC15 ZDHHC9 ZFAND4 ZFP14 ZFP64 ZFYVE9 ZHX1 ZHX2 ZMAT1 ZMYND15 ZMYND8 ZNF112 ZNF114 ZNF135 ZNF146 ZNF169 ZNF175 ZNF180 ZNF185 ZNF19 ZNF195 ZNF208 ZNF215 ZNF226 ZNF248 ZNF26 ZNF280B ZNF280D ZNF286A ZNF287 ZNF296 ZNF329 ZNF346 ZNF382 ZNF407 ZNF41 ZNF431 ZNF445 ZNF449 ZNF454 ZNF48 ZNF507 ZNF544 ZNF546 ZNF572 ZNF583 ZNF585A ZNF599 ZNF605 ZNF619 ZNF628 ZNF638 ZNF658 ZNF70 ZNF703 ZNF780A ZNF827 ZSCAN12 ZYG11B ZZEF1
